Paper: PMC12307410
Source: Rummagene, which extracts columns of genes from supplementary tables. Genes are given as human symbols even where the study used another organism, and not in the table's order.

Column: Table_1.DOCX-0-Genes
Genes (5): AMPD3, ANKRD1, GAPDH, IFRD1, PPARGC1A
